Source: Rummagene, which extracts columns of genes from supplementary tables. Genes are given as human symbols even where the study used another organism, and not in the table's order.

Genes (6): MEIS1 DCBLD1 HHEX WDR27 TSNARE1 SCFD2
Column: NIHMS72665-supplement-Supplementary_Information.docx-4-Gene
Caption: 56.92, sd = 7.94 to identify genetic risk factors for insomnia complaints (Online Methods, **Supplementary Table 1**)

Genes (9): DCBLD1 TSNARE1 HHEX IPO7 MED27 MEIS1 WDR27 RHCG SCFD2
Column: NIHMS72665-supplement-Supplementary_Information.docx-5-Gene
Caption: 56.92, sd = 7.94 to identify genetic risk factors for insomnia complaints (Online Methods, **Supplementary Table 1**)

Genes (7): HHEX IPO7 RHCG TSNARE1 MEIS1 MED27 DCBLD1
Column: NIHMS72665-supplement-Supplementary_Information.docx-8-Unnamed_0; NIHMS72665-supplement-Supplementary_Information.docx-10-Unnamed_0; NIHMS72665-supplement-Supplementary_Information.docx-16-Full_analysis_1; emss-72665.nxml--Unnamed_0
Caption: 56.92, sd = 7.94 to identify genetic risk factors for insomnia complaints (Online Methods, **Supplementary Table 1**)

Paper: PMC5600256
